Paper: PMC8242155
Source: Rummagene, which extracts columns of genes from supplementary tables. Genes are given as human symbols even where the study used another organism, and not in the table's order.

Column: fsurg-08-681721.nxml--Gene
Caption: PLEKHA8P1, and MPP2 associated with the 5-years survival rate of CC patients were identified (**Table 2**)  Prognostic-related gene in patients with colon cancerKCNJ14CILP2ATP6V1G2GABRDRIMKLBSIX2PLEKHA8P1MPP2
Genes (7): KCNJ14 CILP2 ATP6V1G2 SIX2 MPP2 GABRD RIMKLB
